Paper: PMC13249469
Gene lists read by software from the paper's tables and supplementary files (Rummagene). Names were converted to human gene symbols, whatever the organism studied; row order is not kept.

Column: 41589_2025_2137_MOESM7_ESM.xlsx-Sheet1-Unnamed_1; 41589_2025_2137_MOESM26_ESM.xlsx-ED_Fig_2g-Unnamed_1
Genes (910): AARS1 ABCE1 ABCF2 ABT1 ACAD9 ACLY ACOT9 ACSL3 ACSL4 ACTA1 ACTB ACTBL2 ACTL6A ADA ADNP AFF1 AFF3 AFF4 AFG2A AGO2 AIFM1 AIMP1 AIMP2 AKAP8L ALDH18A1 ALDOA ALYREF ANAPC1 ANAPC10 ANAPC4 ANAPC7 ANP32A ANP32B AP2A1 AP2B1 AP3B1 AP3D1 AP3M1 AP3S1 APEX1 API5 ARCN1 ARFGEF1 ARFGEF2 ARHGAP15 ARHGAP26 ARHGEF2 ARHGEF7 ARID1A ARRB2 ASCC1 ASPSCR1 ATAD3A ATP5F1A ATP5F1B ATXN2L AUH AURKA AURKB AVEN BAG2 BCAS2 BCL11B BCLAF1 BDH1 BUB3 BUD31 BYSL C11orf98 C19orf53 C1QBP C3 C9orf78 CAD CALM1 CALU CAND1 CAPN1 CAPRIN1 CAPZA1 CAPZB CASP14 CBFB CBX4 CC2D1A CCAR2 CCDC124 CCDC134 CCDC137 CCDC59 CCNK CCT2 CCT3 CCT4 CCT5 CCT6A CCT7 CCT8 CD2 CD2BP2 CDC20 CDC23 CDC26 CDC27 CDC5L CDC6 CDC73 CDK1 CDK6 CDK9 CDKN2AIP CFAP20 CGGBP1 CHAF1B CHCHD1 CHD3 CHD4 CHERP CHID1 CISD3 CKAP5 CLPB CLPX CLUH CMSS1 CNOT1 CNOT10 CNOT2 CNOT3 CNOT7 CNOT9 CNP COPA COPB1 COPB2 COPE COPG1 COPG2 CORO1A CPSF1 CPSF2 CPSF7 CRBN CRIPT CRYBG3 CSE1L CSNK1A1 CSNK1D CSNK2A1 CSNK2B CSTF2 CSTF3 CTPS1 CTR9 CTSC CTU1 CUL4A CUL4B CWF19L1 CYCS DAP3 DARS1 DARS2 DCAF7 DCP1A DCTN1 DCTPP1 DDA1 DDB1 DDX1 DDX17 DDX21 DDX23 DDX28 DDX39A DDX3X DDX41 DDX46 DDX5 DDX6 DECR1 DENND1C DERPC DHPS DHX15 DHX29 DHX35 DHX9 DIMT1 DLST DNAJA1 DNAJA2 DNAJA3 DNAJB1 DNAJB6 DNAJC13 DNAJC2 DNAJC3 DNTT DOCK2 DPM1 DRG1 DYNC1H1 DYNC1I2 DYNC1LI1 DYNLL1 DYNLRB1 ECH1 EDC3 EDF1 EEF1A1 EEF1B2 EEF1D EEF1G EEF2 EEFSEC EFTUD2 EIF1B EIF2A EIF2B4 EIF2S1 EIF2S2 EIF2S3 EIF3B EIF3D EIF3I EIF4A3 EIF4E EIF4E2 EIF4G1 EIF4G2 ELAVL1 ELL ELOB ELOC ELP1 ELP2 ELP3 ELP4 ELP5 ELP6 EMG1 ENSA ENY2 EPRS1 ERAL1 ERGIC1 ERH ESCO2 ESYT2 EWSR1 EXOC1 EXOSC10 EXOSC2 EXOSC3 EZR FAM32A FANCI FARSA FARSB FASN FAU FBL FBXW5 FCF1 FDFT1 FECH FEN1 FKBP3 FLII FLNA FOCAD FRG1 FSAF1 FUBP1 FUS FYB1 G3BP1 G3BP2 G6PD GADD45GIP1 GANAB GAPDH GAR1 GARS1 GATAD2A GATAD2B GCN1 GDI1 GIT1 GLUD1 GLUL GOT2 GSK3B GTF2B GTF2F1 GTF2F2 GTF2I GTF3C4 GTSE1 H1-10 H1-4 H1-5 H2AZ1 H2BC4 H3-7 H4C1 HADH HADHA HCFC1 HDAC1 HDAC10 HDAC2 HDAC6 HECTD1 HMGB1 HMGB2 HMGN2 HNRNPA0 HNRNPA1 HNRNPA2B1 HNRNPA3 HNRNPAB HNRNPC HNRNPD HNRNPDL HNRNPF HNRNPH1 HNRNPK HNRNPL HNRNPM HNRNPR HNRNPU HNRNPUL1 HNRNPUL2 HP HP1BP3 HSD17B10 HSD17B12 HSD17B4 HSP90AA1 HSP90AB1 HSPA14 HSPA1A HSPA1L HSPA4 HSPA4L HSPA5 HSPA6 HSPA8 HSPA9 HSPD1 HSPE1 HSPH1 HTATSF1 HYOU1 IARS1 IDE IDH2 IFI16 IFIH1 IGBP1 IGF2BP3 IGFBP2 IGLL1 IK IKZF1 ILF2 ILF3 INTS13 INTS6 INTS7 IPO5 IQGAP1 ITK IVNS1ABP IWS1 KARS1 KDM1A KHDRBS1 KHSRP KIF11 KIF22 KIF2A KIF2C KIFC1 KPNA2 KPNB1 LAMTOR2 LARP1 LARP4 LARP4B LARS1 LCP1 LDHA LDHB LEO1 LGALS9 LMNB1 LMNB2 LRPPRC LRRC59 LRRFIP1 LRRFIP2 LSM12 LSM14A LUC7L LUC7L2 MAD2L1 MAIP1 MANF MAP4 MAP4K4 MAP7D1 MAP7D3 MARS1 MATR3 MAZ MBD3 MCM3 MCM4 MCM5 MCM6 MCM7 MCMBP MCTS1 MKI67 MLLT1 MLLT3 MOB1B MOCS1 MOGS MORF4L1 MRAS MRPL11 MRPL14 MRPL17 MRPL37 MRPS11 MRPS12 MRPS23 MRPS6 MRPS7 MRRF MSH6 MSN MTA1 MTA2 MTHFD1 MTHFD2 MTMR6 MTPAP MTREX MYCBP MYH10 MYH9 MYL12B MYL6 MYL6B MYO1B MYO1G N4BP2 NACA NAP1L1 NARS1 NBR1 NDUFA9 NDUFAF2 NDUFS3 NHP2 NIFK NIPSNAP1 NIPSNAP2 NME1 NMT1 NOL7 NOLC1 NONO NOP10 NOP56 NOSIP NPEPPS NPM1 NRAS NSMCE3 NSUN2 NSUN5 NTPCR NUCLEOLIN NUDT21 NUMA1 NUP153 NUP155 NUP214 NUP98 NUSAP1 NXF1 OGA ORC6 P4HA1 PA2G4 PABPC1 PABPC4 PAF1 PAFAH1B1 PAICS PAK4 PARP1 PARP14 PATZ1 PAXBP1 PCBP1 PCBP2 PCLAF PCMT1 PCMTD1 PCMTD2 PCNA PCNP PDCD2 PDE7A PDHA1 PDK3 PDS5A PDS5B PFKL PFKM PFKP PGAM5 PHB1 PHB2 PHF5A PHF6 PHGDH PIN4 PINX1 PKM PLBD2 PLG PLRG1 PNO1 PNPT1 POLDIP2 POLDIP3 POLR1C POLR2A POLR2B POLR2C POLR2E PPA1 PPA2 PPIB PPIH PPIL3 PPM1A PPP1CA PPP1CB PPP1CC PPP1R10 PPP2R1A PPP3CA PPP4C PPP4R2 PPP4R3B PPP6C PPT1 PRDX4 PRKDC PRMT1 PRMT5 PRPF19 PRPF3 PRPF4 PRPF6 PRPF8 PRPS1 PRPSAP1 PRRC2A PRRC2C PSIP1 PSMA1 PSMA6 PSMA7 PSMB1 PSMC1 PSMD3 PSMD6 PSME1 PSME3 PSPC1 PTBP1 PUF60 PUS1 PYCR1 PYCR2 PYM1 QARS1 R3HDM1 RAB11A RAB7A RABL6 RAC2 RACK1 RAD21 RAE1 RAF1 RALY RAN RANBP2 RAP1GDS1 RARS1 RAVER1 RB1 RBBP4 RBBP7 RBIS RBM10 RBM14 RBM17 RBM22 RBM28 RBM3 RBM39 RBM42 RBMX RBPJ RCC1 RCC2 RCN2 RCOR1 RFC3 RFC4 RFC5 RHOH RING1 RMDN1 RO60 RP9 RPL10 RPL10A RPL11 RPL12 RPL13 RPL14 RPL15 RPL17 RPL18 RPL18A RPL19 RPL21 RPL22 RPL23 RPL23A RPL24 RPL26 RPL26L1 RPL27 RPL27A RPL28 RPL3 RPL30 RPL31 RPL32 RPL34 RPL35 RPL36 RPL36A RPL37A RPL39 RPL4 RPL5 RPL6 RPL7 RPL7A RPL8 RPL9 RPLP0 RPLP2 RPP30 RPS10 RPS11 RPS12 RPS13 RPS14 RPS15 RPS15A RPS16 RPS17 RPS18 RPS19 RPS19BP1 RPS2 RPS20 RPS23 RPS24 RPS25 RPS26 RPS27 RPS27L RPS28 RPS29 RPS3 RPS3A RPS4X RPS4Y1 RPS5 RPS6 RPS6KA4 RPS7 RPS8 RPS9 RRP1B RRP36 RTCB RTRAF RUNX1 RUVBL1 RUVBL2 SAP18 SARNP SART1 SART3 SCCPDH SCP2 SDHB SELENOH SENP1 SEPTIN9 SERBP1 SERF2 SET SF1 SF3A1 SF3A2 SF3A3 SF3B1 SF3B2 SF3B3 SF3B5 SF3B6 SFPQ SHKBP1 SHMT1 SHMT2 SIRAL1 SKIC3 SKIC8 SKP1 SLAIN2 SLBP SLC25A5 SLFN11 SLFN5 SLIRP SLX9 SMARCC1 SMARCC2 SMARCD1 SMARCD2 SMARCE1 SMC1A SMC2 SMC3 SMC4 SMCHD1 SMG1 SMG8 SMG9 SMU1 SND1 SNRNP200 SNRNP40 SNRPA1 SNRPB SNRPB2 SNRPC SNRPD1 SNRPD2 SNRPD3 SNU13 SNW1 SPTAN1 SPTBN1 SRP14 SRP72 SRP9 SRPK1 SRRM2 SRSF1 SRSF3 SRSF7 SSB SSU72 STAG1 STAG2 STAU1 STEEP1 STMN1 SUB1 SUGP1 SYMPK SYNCRIP SYNJ2 TAF4 TAF5 TAF6 TAF8 TAF9 TCAF1 TCEA1 TCEANC2 TCERG1 TCF7 TCOF1 TCP1 TDRD3 TELO2 TENT4A TFAM TFIP11 THAP12 THOC1 THOC3 THOC5 THOC6 THRAP3 THYN1 TIMM13 TIMM50 TMPO TOMM34 TPI1 TPP2 TPX2 TRA2B TRAPPC9 TRIM21 TRIM28 TRIM32 TRIM33 TRIM56 TRIP12 TRMT10C TRMT2A TRPM7 TSLIG3A TSLIG3B TSSC4 TTC5 TUBA1B TUBA1C TUBA3C TUBAL3 TUBB TUBB4A TUBG1 TUBGCP2 TUBGCP3 TUFM UBR4 UGP2 UHRF1 UMPS UPF1 UQCRC2 USP39 USP7 VARS1 VASP VAT1 VCP VEZF1 VIM WAPL WAS WBP11 WDR33 WDR48 WDR5 WDR6 WDR77 WDR82 WDR83 WIPF1 WIZ XRCC5 XRCC6 XRN2 XYLB YBEY YBX1 YBX3 YTHDC2 YTHDF1 YTHDF2 YWHAQ YY1 ZBED3 ZC3H15 ZC3HAV1 ZCCHC8 ZKSCAN1 ZNF146 ZNF207 ZNF219 ZNF260 ZNF593 ZNF664 ZNF672 ZRANB2

Column: 41589_2025_2137_MOESM18_ESM.xlsx-Fig_2a_DMSO-Unnamed_1; 41589_2025_2137_MOESM18_ESM.xlsx-Fig_2a_DMSO-Unnamed_5; 41589_2025_2137_MOESM18_ESM.xlsx-Fig_2a_rac_-dHTC1-ENL_low; 41589_2025_2137_MOESM18_ESM.xlsx-Fig_2a_rac_-dHTC1-ENL_high; 41589_2025_2137_MOESM23_ESM.xlsx-Fig_5f-Unnamed_1; and 7 more
Genes (1293): AAAS ABTB1 ABTB2 ABTB3 ADRM1 AFP AKTIP AMBRA1 AMFR ANAPC1 ANAPC10 ANAPC11 ANAPC13 ANAPC2 ANAPC4 ANAPC5 ANAPC7 ANKFY1 ANKIB1 ANKUB1 APPBP2 AREL1 ARID1A ARIH1 ARIH2 ARK2C ARMC5 ASB1 ASB10 ASB11 ASB12 ASB13 ASB14 ASB15 ASB16 ASB17 ASB18 ASB2 ASB4 ASB5 ASB6 ASB7 ASB8 ASB9 ASPSCR1 ATE1 ATG10 ATG101 ATG12 ATG13 ATG14 ATG16L1 ATG16L2 ATG2A ATG2B ATG3 ATG4A ATG4B ATG4C ATG4D ATG5 ATG7 ATG9A ATG9B ATRX ATXN3 AUP1 BABAM2 BACH1 BACH2 BAP1 BARD1 BAZ1A BAZ1B BCL11A BCL6 BCL6B BECN1 BFAR BIRC2 BIRC3 BIRC6 BIRC7 BNIP3L BRAP BRCA1 BRCC3 BRWD1 BSN BTBD1 BTBD10 BTBD16 BTBD17 BTBD18 BTBD19 BTBD2 BTBD3 BTBD6 BTBD7 BTBD8 BTBD9 BTRC CACUL1 CACYBP CALR CAND1 CAND2 CAPN3 CBL CBLB CBLC CBLL1 CBLL2 CBX4 CBX8 CCIN CCL28 CCNB1IP1 CCNF CDC16 CDC20 CDC23 CDC26 CDC27 CDC34 CDCA3 CDK2 CGRRF1 CHD6 CHFR CHMP3 CIAO1 CISH CLTC CNOT4 COMMD3-BMI1 COP1 COPS2 COPS3 COPS4 COPS5 COPS6 COPS7A COPS7B COPS8 COPS9 CPSF1 CRBN CUEDC2 CUL1 CUL2 CUL3 CUL4A CUL4B CUL5 CUL7 CUL9 CYLD DCAF1 DCAF10 DCAF11 DCAF12 DCAF12L1 DCAF12L2 DCAF13 DCAF15 DCAF16 DCAF17 DCAF4 DCAF4L1 DCAF4L2 DCAF5 DCAF6 DCAF7 DCAF8 DCAF8L1 DCAF8L2 DCST1 DCUN1D1 DCUN1D2 DCUN1D3 DCUN1D4 DCUN1D5 DDA1 DDB1 DDB2 DEF8 DET1 DNAJB2 DPF1 DPF2 DTL DTX1 DTX2 DTX3 DTX3L DTX4 DVL2 DZIP3 E4F1 ECT2L EDEM1 EED EGR1 EGR2 EIF3F EIF3H ELOA ELOA2 ELOB ELOC ENC1 EPM2A EPN1 EPN2 ERCC8 EYA1 FADS1 FAF1 FAM110A FANCL FAU FBH1 FBXL12 FBXL13 FBXL14 FBXL15 FBXL16 FBXL17 FBXL18 FBXL19 FBXL2 FBXL20 FBXL22 FBXL3 FBXL4 FBXL5 FBXL6 FBXL7 FBXL8 FBXO10 FBXO11 FBXO15 FBXO16 FBXO17 FBXO2 FBXO21 FBXO22 FBXO24 FBXO25 FBXO27 FBXO28 FBXO3 FBXO30 FBXO31 FBXO32 FBXO33 FBXO34 FBXO36 FBXO38 FBXO39 FBXO4 FBXO40 FBXO41 FBXO42 FBXO43 FBXO44 FBXO45 FBXO46 FBXO47 FBXO48 FBXO5 FBXO6 FBXO7 FBXO8 FBXO9 FBXW10 FBXW10B FBXW11 FBXW12 FBXW2 FBXW4 FBXW5 FBXW7 FBXW8 FBXW9 FEM1A FEM1B FEM1C FGD1 FGD2 FGD3 FGD4 FGD5 FGD6 FRK FSCB FUNDC1 FUS FYCO1 FZR1 G2E3 GABARAP GABARAPL1 GABARAPL2 GAN GCLC GGA1 GLMN GMCL1 GNB2 GNL3 GNL3L GPS1 GRWD1 GSK3A GSK3B GTF2H2 GZF1 HACE1 HDAC4 HECTD1 HECTD2 HECTD3 HECTD4 HECW1 HECW2 HERC1 HERC2 HERC3 HERC4 HERC5 HERC6 HGS HIC1 HIC2 HIPK2 HK1 HK2 HLTF HMG20A HMG20B HUWE1 IBTK IFIH1 IKBKG IQUB IRF2BPL IRF9 ISG15 ITCH IVNS1ABP JOSD2 KATNB1 KBTBD11 KBTBD12 KBTBD13 KBTBD2 KBTBD3 KBTBD4 KBTBD6 KBTBD7 KBTBD8 KCMF1 KCNA1 KCNA10 KCNA2 KCNA3 KCNA4 KCNA5 KCNA6 KCNA7 KCNB1 KCNB2 KCNC1 KCNC2 KCNC3 KCNC4 KCND1 KCND2 KCND3 KCNF1 KCNG1 KCNG2 KCNG3 KCNG4 KCNRG KCNS1 KCNS2 KCNS3 KCNV1 KCNV2 KCTD1 KCTD10 KCTD11 KCTD12 KCTD13 KCTD14 KCTD15 KCTD16 KCTD17 KCTD18 KCTD19 KCTD2 KCTD20 KCTD21 KCTD3 KCTD4 KCTD5 KCTD6 KCTD7 KCTD8 KCTD9 KEAP1 KIAA1586 KLHDC2 KLHDC3 KLHL1 KLHL10 KLHL11 KLHL12 KLHL13 KLHL14 KLHL15 KLHL17 KLHL18 KLHL2 KLHL20 KLHL21 KLHL22 KLHL24 KLHL25 KLHL26 KLHL27 KLHL28 KLHL29 KLHL3 KLHL30 KLHL31 KLHL32 KLHL33 KLHL34 KLHL35 KLHL36 KLHL38 KLHL4 KLHL40 KLHL41 KLHL5 KLHL6 KLHL7 KLHL8 KLHL9 LGALS3BP LMO7 LNX1 LNX2 LONRF1 LONRF2 LONRF3 LRR1 LRRC14 LRRC28 LRRC41 LRRC58 LRSAM1 LTN1 LZTR1 MAFK MAGEA1 MAGEA10 MAGEA2B MAGEA3 MAGEA4 MAGEA6 MAGEA8 MAGEB1 MAGEB2 MAGEB3 MAGEB4 MAGED1 MAGED2 MAGEE1 MAGEF1 MAGEH1 MAGEL2 MALT1 MAN1B1 MAP1LC3A MAP1LC3B MAP3K1 MAPK15 MARCHF1 MARCHF10 MARCHF11 MARCHF2 MARCHF3 MARCHF4 MARCHF5 MARCHF6 MARCHF7 MARCHF8 MARCHF9 MDM2 MDM4 MED8 MEX3A MEX3B MEX3C MEX3D MGRN1 MIB1 MIB2 MID1 MID2 MINDY1 MINDY2 MINDY3 MINDY4 MKRN1 MKRN2 MKRN3 MLPH MNAT1 MPDZ MPI MPND MRPL49 MTAP MTBP MTMR3 MTMR4 MTOR MUL1 MYCBP2 MYLIP MYNN MYRIP MYSM1 N4BP1 NACC1 NACC2 NAE1 NARF NBR1 NDC1 NDN NEDD4 NEDD4L NEDD8 NEURL1 NEURL1B NEURL2 NEURL3 NEURL4 NFX1 NFXL1 NHLRC1 NLE1 NOSIP NPLOC4 NSD2 NSD3 NSFL1C NSMCE1 NSMCE2 NUB1 NUP107 NUP133 NUP153 NUP155 NUP160 NUP188 NUP205 NUP210 NUP214 NUP35 NUP37 NUP42 NUP43 NUP50 NUP54 NUP58 NUP62 NUP85 NUP88 NUP93 OBI1 OPTN OR2AJ1 OR2AK2 OR2AP1 OR2AT4 OR2B11 OR2B2 OR2B3 OR2B6 OR2C1 OR2C3 OR2D2 OR2D3 OR2F1 OR2F2 OR2G2 OR2G3 OR2G6 OR2H1 OR2H2 OSTM1 OTUB1 OTUB2 OTUD1 OTUD3 OTUD4 OTUD5 OTUD6A OTUD6B OTUD7A OTUD7B OTULIN OTULINL PAF1 PAFAH1B1 PAK6 PAM PAN2 PARK7 PARP11 PATZ1 PCGF1 PCGF2 PCGF3 PCGF5 PCGF6 PCLO PDZRN3 PDZRN4 PEDS1 PELI1 PELI2 PELI3 PEX10 PEX12 PEX2 PHF7 PHIP PHRF1 PIAS1 PIAS2 PIAS3 PIAS4 PJA1 PJA2 PLEKHF1 PLEKHF2 PLK1 PLK2 PLK3 PLK4 PLK5 PML POC1B POM121 POM121C POMP PPIL2 PRAME PRKN PRMT9 PRPF19 PRPF8 PSD PSMA1 PSMA2 PSMA3 PSMA4 PSMA5 PSMA6 PSMA7 PSMA8 PSMB1 PSMB10 PSMB11 PSMB2 PSMB3 PSMB4 PSMB5 PSMB6 PSMB7 PSMB8 PSMB9 PSMC1 PSMC2 PSMC3 PSMC3IP PSMC4 PSMC5 PSMC6 PSMD1 PSMD10 PSMD11 PSMD12 PSMD13 PSMD14 PSMD2 PSMD3 PSMD4 PSMD5 PSMD6 PSMD7 PSMD8 PSMD9 PSME1 PSME2 PSME3 PSME3IP1 PSME4 PSMF1 PSMG1 PSMG2 PSMG3 PSMG4 PWP1 RAB40A RAB40AL RAB40B RAB40C RABGEF1 RACK1 RAD18 RAD23A RAD23B RAD54L RAE1 RAF1 RAG1 RANBP2 RANGAP1 RAPSN RASD2 RB1CC1 RBBP4 RBBP5 RBBP6 RBBP7 RBCK1 RBX1 RC3H1 RC3H2 RCBTB1 RCBTB2 RCHY1 RELA RFFL RFPL1 RFPL2 RFPL3 RFPL4A RFPL4AL1 RFPL4B RFWD3 RHOBTB1 RHOBTB2 RHOBTB3 RICTOR RIMS1 RIMS2 RING1 RIOK3 RIT1 RLIM RMND5A RMND5B RNF10 RNF103 RNF11 RNF111 RNF112 RNF113A RNF113B RNF114 RNF115 RNF121 RNF122 RNF123 RNF125 RNF126 RNF128 RNF13 RNF130 RNF133 RNF135 RNF138 RNF139 RNF14 RNF141 RNF144A RNF144B RNF145 RNF146 RNF148 RNF149 RNF150 RNF151 RNF152 RNF157 RNF166 RNF167 RNF168 RNF169 RNF17 RNF170 RNF175 RNF180 RNF181 RNF182 RNF183 RNF185 RNF186 RNF187 RNF19A RNF19B RNF2 RNF20 RNF207 RNF208 RNF212 RNF212B RNF213 RNF214 RNF215 RNF216 RNF217 RNF220 RNF222 RNF223 RNF224 RNF225 RNF227 RNF24 RNF25 RNF26 RNF31 RNF32 RNF34 RNF38 RNF39 RNF4 RNF40 RNF41 RNF43 RNF44 RNF5 RNF6 RNF7 RNF8 RNFT1 RNFT2 RPH3AL RPL11 RPL5 RSPRY1 RUFY1 RUFY2 RWDD3 SAE1 SAG SCAF11 SEH1L SEL1L SEM1 SENP1 SENP2 SENP3 SENP5 SENP6 SENP7 SENP8 SF3B3 SH3RF1 SH3RF2 SH3RF3 SHARPIN SHH SHKBP1 SHPRH SIAH1 SIAH2 SIAH3 SKIC8 SKP1 SKP2 SLX4 SMU1 SMURF1 SMURF2 SNRNP40 SNURF SOCS1 SOCS2 SOCS3 SOCS4 SOCS5 SOCS6 SOCS7 SPIRE1 SPIRE2 SPOP SPOPL SPSB1 SPSB2 SPSB3 SPSB4 SQSTM1 STAMBP STAMBPL1 STBD1 STUB1 STX1A SUGT1 SUMO1 SUMO2 SUMO3 SUMO4 SYTL1 SYTL2 SYTL3 SYTL4 SYTL5 SYVN1 TATDN1 TAX1BP1 TBC1D1 TBC1D25 TBC1D5 TBL1X TBL1XR1 TINCR TLE1 TLE2 TLE3 TNFAIP1 TNFAIP3 TNIP1 TNIP2 TNIP3 TOLLIP TOPORS TOR1AIP2 TP53INP1 TP53INP2 TPR TPT1 TRAF2 TRAF3 TRAF4 TRAF5 TRAF6 TRAF7 TRAIP TRIM10 TRIM11 TRIM13 TRIM15 TRIM17 TRIM2 TRIM21 TRIM22 TRIM23 TRIM24 TRIM25 TRIM26 TRIM27 TRIM28 TRIM3 TRIM31 TRIM32 TRIM33 TRIM34 TRIM35 TRIM36 TRIM37 TRIM38 TRIM39 TRIM4 TRIM40 TRIM41 TRIM42 TRIM43 TRIM43B TRIM45 TRIM46 TRIM47 TRIM48 TRIM49 TRIM49B TRIM49C TRIM5 TRIM50 TRIM51 TRIM52 TRIM54 TRIM55 TRIM56 TRIM58 TRIM59 TRIM6 TRIM6-TRIM34 TRIM60 TRIM61 TRIM62 TRIM63 TRIM64 TRIM64B TRIM65 TRIM67 TRIM68 TRIM69 TRIM7 TRIM72 TRIM74 TRIM77 TRIM8 TRIM9 TRIML1 TRIP12 TRPC4AP TRPM4 TSG101 TTC3 TULP4 UAP1 UAP1L1 UBA1 UBA2 UBA3 UBA5 UBA52 UBA6 UBA7 UBAC1 UBAC2 UBALD1 UBALD2 UBAP1 UBAP1L UBAP2 UBAP2L UBASH3A UBASH3B UBB UBC UBD UBE2A UBE2B UBE2C UBE2D1 UBE2D2 UBE2D3 UBE2D4 UBE2E1 UBE2E2 UBE2E3 UBE2F UBE2G1 UBE2G2 UBE2H UBE2I UBE2J1 UBE2J2 UBE2K UBE2L3 UBE2L5 UBE2L6 UBE2M UBE2N UBE2NL UBE2O UBE2Q1 UBE2Q2 UBE2QL1 UBE2R2 UBE2S UBE2T UBE2U UBE2V1 UBE2V2 UBE2W UBE2Z UBE3A UBE3B UBE3C UBE3D UBE4A UBE4B UBFD1 UBIAD1 UBL3 UBL4A UBL4B UBL5 UBL7 UBLCP1 UBOX5 UBR1 UBR2 UBR3 UBR4 UBR5 UBR7 UBTD1 UBTD2 UBXN1 UBXN4 UBXN6 UBXN7 UBXN8 UCHL1 UCHL3 UCHL5 UEVLD UFC1 UFD1 UFM1 UFSP1 UFSP2 UHRF1 UHRF2 UIMC1 ULK1 UNK UNKL URM1 USP1 USP10 USP11 USP12 USP13 USP14 USP15 USP16 USP17L1 USP17L10 USP17L13 USP17L15 USP17L17 USP17L2 USP17L21 USP17L3 USP17L4 USP17L5 USP17L7 USP17L8 USP18 USP19 USP2 USP20 USP21 USP22 USP24 USP25 USP26 USP27X USP28 USP29 USP3 USP30 USP31 USP32 USP33 USP34 USP35 USP36 USP37 USP38 USP39 USP4 USP40 USP42 USP43 USP44 USP45 USP46 USP47 USP48 USP49 USP5 USP50 USP51 USP53 USP54 USP6 USP6NL USP7 USP8 USP9X USP9Y USPL1 VCPIP1 VHL VPS11 VPS18 VPS41 VPS8 WDFY1 WDFY2 WDFY3 WDR12 WDR26 WDR5 WDR53 WDR59 WDR5B WDR76 WDR82 WDSUB1 WDTC1 WIPI1 WIPI2 WSB1 WSB2 WWP1 WWP2 XIAP YOD1 ZBED1 ZBTB1 ZBTB10 ZBTB11 ZBTB12 ZBTB14 ZBTB16 ZBTB17 ZBTB18 ZBTB2 ZBTB20 ZBTB21 ZBTB22 ZBTB24 ZBTB25 ZBTB26 ZBTB3 ZBTB32 ZBTB33 ZBTB34 ZBTB35 ZBTB37 ZBTB38 ZBTB39 ZBTB4 ZBTB40 ZBTB41 ZBTB42 ZBTB43 ZBTB44 ZBTB45 ZBTB46 ZBTB47 ZBTB48 ZBTB49 ZBTB5 ZBTB6 ZBTB7A ZBTB7B ZBTB7C ZBTB8A ZBTB8B ZBTB9 ZC3HC1 ZFAND3 ZFAND5 ZFAND6 ZFPL1 ZFTRAF1 ZFYVE19 ZMIZ1 ZMIZ2 ZMYND11 ZNF230 ZNF451 ZNF598 ZNRF1 ZNRF2 ZNRF3 ZNRF4 ZRANB1 ZSWIM2 ZSWIM5 ZSWIM6 ZSWIM8 ZUP1 ZYG11A ZYG11B
